Paper: PMC6223221
Gene lists read by software from the paper's tables and supplementary files (Rummagene). Names were converted to human gene symbols, whatever the organism studied; row order is not kept.

Column: rsob180131supp7.xlsx-excel_S2-Gene_ID
Caption: table S2.doc
Genes (361): ABCC10 ABCF2 ABCG2 ABHD12 ACADS ACAP2 ACE ACOT4 ACVRL1 ADA ADORA2B AGBL3 AHCYL1 AHNAK AK5 ALG8 ANKRD45 AP1B1 AP1M2 APOLD1 ARFGAP2 ARFIP1 ARHGAP1 ARHGAP11B ARHGAP23 ARHGAP5 ARHGEF16 ARHGEF37 ARPC3 ATP5MG ATP5PO ATP6V1E1 ATPSCKMT AVL9 B3GNT9 B4GALNT2 BAP1 BRAF BRSK1 C12orf43 C19orf33 C1QTNF4 C2orf42 C9orf43 CA4 CACHD1 CARMIL1 CBR3 CCNDBP1 CCNO CDC26 CDK1 CDNF CENPB CFAP251 CFL2 CHCHD4 CHERP CHORDC1 CLIP1 CNOT6L COL6A1 CORO1B COX6B1 COX7C CPAP CRELD1 CRYZ CS CTSF CWC25 CYB5B CYB5R4 CYREN DACH1 DACT2 DCAF10 DCPH1 DDX27 DENND2D DENND3 DENND4A DGKZ DHCR24 DHX37 DISP3 DLL3 DMAP1 DNM2 DPP4 DPP9 DSCAML1 DTX3L DUS3L DUSP4 E2F4 EAF1 ECT2L EED EFNA1 EGLN2 EIF2S2 EIF4G3 EIF5A2 ENTPD6 EPB41 ESRRG EVC2 F5 FAF1 FAM161B FAM20A FBXL17 FBXL19 FDX2 FGFR1 FITM2 FLAD1 FN1 FOXA2 FRG1 FRMD4B FSAF1 GARIN5A GATA6 GOLGA1 GORAB GREM2 GRM2 GTF3C4 HAAO HERC3 HLA-E HS6ST1 HSPA12B HSPA9 HTR5A HYCC2 IDH3A IL10RB IL11RA INTS2 IRX3 JAK2 JDP2 KATNAL1 KCTD15 KCTD21 KCTD9 KDM3A LAMC1 LDHA LIN37 LIX1L LMNB1 LRP10 LVRN LYRM1 MACROH2A2 MAK16 MALT1 MAPK3 MDFIC MDM2 MED7 MICAL2 MMP2 MPI MRM3 MRPL16 MRPL33 MRPL38 MRPL51 MRPL57 MTR MVP MYOCD MZF1 NACAD NBAS NBPF10 NDOR1 NDUFA12 NDUFB1 NDUFB3 NDUFB6 NDUFB7 NIPBL NIT2 NR1H2 NRG1 NTN4 NTRK2 NUP160 P2RY2 PALM2AKAP2 PAMR1 PCDHGB7 PCP4L1 PDCD6 PDE11A PEX16 PGM1 PHLDB3 PIGN PIK3AP1 PINK1 PITPNA PITPNC1 PKN2 PKP2 PLEKHJ1 PLEKHM2 PLIN3 PLTP PMM1 POLD4 POLDIP3 POP4 POU3F2 PPFIBP1 PPP1R15B PROCR PRPH PRR11 PRSS35 PSMC4 PSMD7 PSME3 PSMG3 PTPRB PURA QNG1 R3HDM1 RAB18 RACGAP1 RACK1 RANBP2 RAP1A RFXAP RHOBTB3 ROBO2 RPAP2 RPL35A RPL36 RPL39 RPP30 RPS27L RPS6KB1 RRP12 RRP7A RSPH10B RSPH10B2 RSPO3 SAMD8 SAMTOR SAR1A SART1 SASS6 SCAMP2 SCUBE2 SEC62 SELENOT SESN3 SHKBP1 SIAE SKA3 SLC25A42 SLC30A6 SLC35A1 SLC35A5 SLC35D1 SLC37A2 SLC39A11 SLC4A11 SMNDC1 SNAPC3 SNRPG SOCS4 SOD2 SP2 SPARC SPG11 SRRM4 SSBP2 ST3GAL1 STC2 STIP1 STRN3 STX3 SUCLG1 SUMF2 SV2C SYBU SYK SYNE1 SYNM SYT2 TACO1 TBC1D23 TCHP TEAD4 TFAP2A TFDP1 TFEB THRAP3 TICAM2 TIMM22 TIPRL TLCD1 TMBIM1 TMCO4 TMEM144 TMEM154 TMEM63A TMEM87B TNFRSF10A TOMM22 TOMM6 TOP1MT TRAK2 TRAPPC1 TRIP4 TTLL3 TUBGCP4 TYW3 UBASH3B UBE2D4 UQCC1 UQCC3 VASH1 VEZT VGF VPS29 VTI1A WDR11 WDR47 WWTR1 YWHAZ ZBED3 ZCCHC10 ZCCHC8 ZDHHC16 ZFP37 ZMYM6 ZNF121 ZNF177 ZNF205 ZNF232 ZNF273 ZNF43 ZNF587 ZNF599 ZNF600 ZNF626 ZNF692 ZNF706 ZNF776 ZNF785 ZNF800 ZNF816
